Paper: PMC13765021
Gene lists read by software from the paper's tables and supplementary files (Rummagene). Names were converted to human gene symbols, whatever the organism studied; row order is not kept.

Column: v1.xml-Table_2-Reader
Genes (11): BRD4 BRD7 BRD9 DNMT3A DPF2 MLLT3 PRMT1 RRP8 SMARCA4 TRIM33 ZCWPW2
